Paper: PMC4366902
Gene lists read by software from the paper's tables and supplementary files (Rummagene). Names were converted to human gene symbols, whatever the organism studied; row order is not kept.

Column: bjc201566a.nxml--Gene
Caption: cohort are presented in Table 1 and information on subtype of mitochondrial mutations in **Table 2**  Specific types of mDNA and nDNA mutations in a nationwide cohort of 311 patientsa with mitochondrial dysfunctionACAD9C12orf65DGUOKNDUFA12NDUFAF2POLGPRF1SURF1C10orf2—
Genes (8): NDUFAF2 DGUOK SURF1 PRF1 MTRFR NDUFA12 ACAD9 POLG
